Source: Rummagene, which extracts columns of genes from supplementary tables. Genes are given as human symbols even where the study used another organism, and not in the table's order.

Genes (62): NCF4, A1BG, HLA-DPA1, C4A, PSMB1, PECAM1, A2M, C1R, CD14, C8B, HLA-DPB1, PSMF1, C8A, C1S, FUCA2, C1QB, SURF4, NCF2, PGLYRP2, ABR, C7, C4B, NCF1, C2, CTSD, NBEAL2, ALOX5, C4BPB, F2, ANPEP, AP2A2, CFI, CFB, C6, S100P, PSMB10, KIF23, PDAP1, AMPD3, LAMTOR2, PSMA2, HEBP2, C3, VAMP7, C5, PSMB3, CYBA, CFH, PKM, C1QC, NECTIN2, FTH1, S100A12, GPI, LGMN, PSMD14, C8G, CDA, APCS, EXOSC3, B4GALT1, C4BPA
Column: Table_4.xlsx-Sheet1-Table_S4_The_proteins_to_establish_TOM
Caption: Click here for additional data file

Genes (616): PTGIS, EPHA2, LRRFIP2, MRPS33, MSH6, TSTD1, SMPD4, WDR74, SHMT1, LYPLA1, TMEM14C, AMPD3, POLR1G, PTPRF, H1-2, SDC1, MPC2, ACAP2, LAMA3, FOCAD, STK38, PPA1, TIMP3, SH3BGRL, LRRFIP1, ARL6IP5, NOSIP, POM121C, SF3B2, BPTF, ZZEF1, VPS28, XPC, DDX47, CLTA, STX4, METAP1, FMNL1, MICAL2, ELOVL1, CYBA, EIF2B2, CISD1, ELOB, ACSM3, LARP7, PSMF1, COG8, LCLAT1, USP47, RELCH, GMDS, DPT, ABCB6, LIG1, SMAP2, TMED5, ZYX, ATG7, KIAA1671, CDA, PCNP, CA9, DYNLRB1, PPP1R8, EEA1, HIGD1A, SLC16A3, PCYT2, C1S, PARD6B, SNTB1, CDC73, LAS1L, UBE4B, NRP1, CHMP4B, CHMP2A, HIVEP1, NCF4, FMOD, SLC66A3, UNC119B, MAP3K4, FTH1, C1QC, DOCK1, ACAD10, HS2ST1, COA6, VAV2, CFH, STAM, ALOX5, BABAM2, CFB, UBE2D3, GLTP, UBE2E1, QSOX2, PECAM1, MGST2, SAA1, CA12, CGREF1, LLGL2, CUL2, MAP2K3, TMEM245, FAAH, FUCA2, ACADS, CD38, PURB, C5, COG7, WDR4, ABCD1, CLPB, FCHO2, NDRG1, SEH1L, RAB11B, DAG1, NCBP2, GATD1, OPTN, GIPC2, MRC1, GCNT3, SLC25A40, WNK1, C8G, TBCA, C4BPB, HELZ2, PFAS, SERPINF1, TMEM126A, STAT2, VPS53, IRGQ, HDAC2, DCTPP1, SMARCD1, F12, GCC2, RSF1, MRPL23, TPM4, TJP3, ARRB1, LGMN, TOMM7, TSPAN1, CIAO2A, DDX49, GSKIP, S100A12, ANPEP, PGLYRP2, ERH, MARK2, ATP2A3, TF, NRBP1, BRI3BP, INTS8, PIGO, RABAC1, C6, UGT8, MRPL12, FKBP8, BGN, DDT, TMEM167A, C7, IVNS1ABP, SNX17, REG1A, ARHGAP4, THBS2, MRPS11, SIGIRR, CFI, F2, PDCD5, CELF1, ABCF2, CDCP1, TBCC, SEC61G, TMX4, GRIPAP1, LZIC, HEATR5B, ANAPC1, HINT1, PRRC2C, SURF6, ZDHHC13, MTFP1, MGAT5, PATL1, SLC44A1, EPB41L5, UBE2G1, TCOF1, PRPF38B, CLIP1, GLMN, MTCH1, TUBB2B, XYLB, UBXN6, TMEM41B, PRKACB, PARP9, RPS28, COMMD4, PARP14, METAP2, SPOUT1, CDAN1, RAB11FIP1, ATP5PF, MPST, SF3B5, AUH, PARS2, CNOT11, IKBKB, DGAT1, TRIOBP, TMA7, CYGB, WDR77, COPS3, C8A, GTF2B, CHAMP1, CDC16, CUL5, OLFML3, TPD52L2, PSMD14, STAG1, EIF4E2, LRCH1, RPL7L1, HEBP2, HECTD1, YBX1, ERLEC1, SMNDC1, LRRC40, NAMPT, AP2A2, PSMB7, IQGAP3, UBAC2, PBLD, SHTN1, TOX4, ELF3, IDH3G, STK26, NSMCE3, SLC35B2, GPI, NMI, EIF3M, PMM2, TPM3, SLC33A1, RAB43, LAMTOR2, IFI16, PRKAB1, HTATSF1, VIRMA, ITM2C, HDDC3, FAM50A, M6PR, MCMBP, TRIM47, VPS11, PDAP1, GALNT3, DNAJC8, MTARC2, BOLA2, AAMP, GYS1, FNBP1L, RPRD1A, NMD3, MRPL43, GOLPH3L, FNTA, NOL7, IDH3B, MTMR12, PKM, HPCAL1, MFGE8, MYO1G, GPT, STMN1, A1BG, DPF2, XPNPEP3, S100A6, CD14, ABHD16A, TXNRD1, CSNK1D, NCAPD2, RPL22L1, RPL34, ATE1, USP39, PRPS2, USP19, PIK3C3, CALU, ATP6V1H, PRPSAP2, PSMG3, YTHDC2, THBS1, CPNE2, C1R, AGPAT5, MTREX, F9, VPS37B, CYP20A1, PAWR, BASP1, HACL2, STRBP, NOC3L, FGG, CTSD, C4A, REG3A, TUBA4A, COQ5, TMEM87A, SUGP2, PTBP3, VRK2, ANKFY1, HTT, GEMIN5, EXOSC8, DRG2, INTS9, BRD4, GTF2F2, IGFALS, DCK, B4GALT1, COL5A2, SERPINA6, COL5A1, RRP7A, TSPAN3, UFSP2, BCAS2, SF3B4, TK1, CLASP1, PHKA1, CES3, TRAPPC5, EXOSC3, PIP4K2A, ACOX3, IGF2, TPI1, SMARCB1, PDK1, MRPL44, LPCAT3, MPI, KCMF1, NSA2, NCBP2AS2, NUBP2, PFKM, SURF4, UBE2O, CALCOCO1, EFR3A, WDR48, ERI1, KIAA2013, POGLUT3, EPCAM, UBR7, ANGPTL2, ALOX5AP, MRPL10, NF1, HSPA4L, COMMD5, SLC30A7, PIGS, CDK6, ADPGK, COX5A, CNOT7, ESRP2, TPM1, TRAPPC13, CA8, HSPE1, NLRX1, NUFIP2, SLC4A1AP, CARHSP1, PUDP, DBR1, FRG1, PFDN5, C11orf98, LCN15, ABR, AOC1, C2CD2, POLR1E, ELAPOR1, ERLIN1, A2M, SEC11A, NHSL3, NOAZFP, CCDC86, NDUFS6, NECAP2, MEMO1, SMARCC1, MRPL21, KNG1, COX5B, AGR2, VAPB, SCLY, GPC6, PITPNA, RALGAPB, APOL2, CDC42, TEP1, PCID2, RPTOR, TSR1, CERS6, MMP2, PAPSS1, CD276, WDR13, POSTN, C4B, ARMC8, RALY, PSMB1, IYD, RTF2, DBI, AGK, C4BPA, MICU2, SAMD9, CPSF4, PAPOLA, LSM12, ARAF, TMBIM6, TRMT61A, CLMN, UBA5, H1-0, EMILIN2, TMEM263, OTOGL, AHCYL2, ATP5MJ, SYNM, SCAMP1, HLA-DPB1, LRCH4, ORC5, LEMD2, C3, SLC27A4, RANBP1, NCF1, FN3K, ISOC2, ITPR2, APOB, ST14, SLC7A1, RNMT, SRSF1, C8B, APCS, LUZP1, ELMO1, NCF2, RNPS1, TARBP1, CDC123, YES1, GOT1, LBP, PTPN23, TBK1, MINPP1, CDC40, HLA-DPA1, ESRRA, DHX8, CDV3, GNPNAT1, ARF6, NUB1, DCN, CRYM, KIF23, SRP9, HAT1, CNOT10, INTS6, MMP12, RBBP5, F13A1, SLFN5, MTIF2, COX6B1, L1TD1, C1QB, GALNT1, PNKP, ZNHIT2, NCKAP1L, SURF1, PSMA2, ALCAM, MOB4, USP11, ATPAF1, IWS1, FYTTD1, NIP7, ODR4, PSMB10, VPS52, SAMD4B, DNAH2, ECI2, PRPSAP1, ATPAF2, RPS29, NBEAL2, GSDMB, NSUN5, RMC1, LUC7L2, CYP2W1, IL16, CA4, COL14A1, MAK16, RIMOC1, USP4, PPP1R12B, MYO5C, CRTAP, PBRM1, CLCA1, VAMP7, NUDCD3, HECTD3, NECTIN2, COX15, CEACAM5, DHRS7B, UROD, USP15, DPY19L1, GCDH, EIF1AX, FGD4, EPN1, ARL8B, TRRAP, PSMB6, GMPPB, QRICH1, ELP1, S100P, VPS16, C2, STX5, TRIP4, GMPR2, LARP4, PSMB3, TARS3, NUCB1
Column: Table_1.xlsx-差异蛋白-Table_S1_Differentially_expressed_proteins_of_COAD_and_READ
Caption: Click here for additional data file

Paper: PMC7959172
